Paper: PMC10811007
Gene lists read by software from the paper's tables and supplementary files (Rummagene). Names were converted to human gene symbols, whatever the organism studied; row order is not kept.

Column: Table_1.docx-0-Global_cognition
Genes (14): NT5DC1 MAGEA8 RPS15A AHCYL1 PRM1 SLC8A3 ADAM11 TIMM8B CKAP4 MIGA1 GOSR1 ACTN4 NDRG2 CYB5R1

Column: Table_1.docx-0-Global_cognition_1
Genes (25): CHGA RPS6KA2 UPF2 TBXA2R RAB6A ATP8A1 L1CAM PAFAH1B3 AMPD2 EEF1A2 CDC50A MAP2K6 UPF3B ADGRG1 GABARAPL2 RGS17 ABCC5 SNX12 PALM3 SLC5A3 SESN1 SERPINB11 CNST UBA1 MACROD1

Column: Table_1.docx-0-Working_memory
Genes (5): ADAM11 CKAP4 SLC8A3 NT5DC1 MAGEA8

Column: Table_1.docx-0-Working_memory_1
Genes (13): ADGRG1 CHGA TMEM245 MACROD1 AMPD2 PSMB1 PALM3 PAFAH1B3 TBXA2R EEF1A2 CDC50A SLC5A3 RPS6KA2
